Gene lists read by software from the paper's tables and supplementary files (Rummagene). Names were converted to human gene symbols, whatever the organism studied; row order is not kept.

Genes (241): HOMER1, WLS, NR3C1, DDR2, ADGRE5, SLC35F5, MBNL1, MYADM, NID1, KIRREL1, COL3A1, PDGFC, ITGAV, NES, DLC1, NPC2, CCN1, RECK, IFITM3, DDOST, PCDH18, RAB29, LASP1, GAS2, ATP10D, ELK4, FNDC3B, TNFRSF1A, EPS8, COL6A1, SLC38A2, MAML2, CETN2, FZD7, AEBP1, MYL12B, ID1, ATP6V0E1, CAVIN1, CRABP2, ITPRIPL2, GPR137B, STEAP1, SSR3, NOTCH2, EFEMP2, COL5A1, HNMT, IFITM2, PON2, LUZP1, PHLDA3, PRDM6, LIPA, NPTN, SPRY1, RGS3, FAM241A, SERPINE2, PEAK1, C1orf198, ERRFI1, LAPTM4A, CREG1, FBN1, SSR1, TRIM5, OLFML2B, SDC4, UGDH, CALD1, DMD, ADAMTS5, PHLDB2, PPIC, PXDN, SPRED1, COL4A1, IL6ST, REST, VCL, TPM1, SYNJ2, NID2, PLS3, FN1, SLC30A1, ARPC1B, IGFBP6, RAB31, HIPK3, SOX9, NIBAN1, PAPSS2, SQSTM1, DUSP5, ADAM9, SRPX, SFT2D1, FSTL1, GPC6, ADAM19, SYPL1, ENAH, LATS2, ROR1, IL13RA1, RRBP1, SNAP23, TMEFF2, LAMC1, OLFML2A, FAM114A1, CLIC4, SDC2, EDNRA, EGR1, MAN2A1, ACTN1, TFPI, ATP2B4, SLC30A7, KLF10, ANTXR1, ITGB1, F2R, LEPROT, CNN3, PLK2, LOXL2, CDH11, COL6A2, TPBG, SDF4, GALNT10, NQO1, TRAM1, HLX, EXT1, TNS1, ATP2B1, SPARC, CALU, ELAVL1, TIMP1, RNFT1, SPRY4, CD59, FZD1, CYBRD1, KLF6, ABRACL, ARL1, JAK1, LMNA, PALLD, PTPN14, ARMCX2, ROBO1, SERPINH1, AJUBA, A2M, TMEM87B, ITGA4, PLPP1, TMEM263, PDLIM1, ANXA5, CKAP4, MGP, CPED1, TM9SF2, ACTA2, RGL1, SNAI2, DLX2, PTGFRN, OSTC, IGFBP5, LPP, GNAI1, GDF15, COL5A2, APOE, MICAL2, ID3, PEA15, FAT1, IGF2R, GRN, GNG12, FGFR1, FZD2, YAP1, OLFML3, LRRC17, STAT3, WIPI1, DUSP6, C6orf120, TGFBR2, HES1, RIT1, CPS1, QSOX1, B2M, BAG3, DSE, BGN, KDELR3, TRAM2, GPX8, RHOC, GSN, FLNA, NEK7, STAT1, RNH1, KCTD12, PDE3A, TPM2, FILIP1L, TGFB1I1, S1PR3, SYDE1, MYL12A, FKBP14, HTRA1, H2BC12, ETS1, ARHGAP1, SMAD3, FIBIN, CRTAP, COL1A1, PTPRG, LAMB1, TNFRSF12A, C1orf54, H2AC6, STK38L
Column: 41467_2019_9470_MOESM3_ESM.xlsx-Supplementary_Data_1-Supplementary_Data_1
Caption: confirmed that NOTCH3-IC induced a MES marker profile and a migratory phenotype (Supplementary Fig. **1**)  Supplementary Data 1

Genes (240): ICA1, PRSS3, SBK1, ZWILCH, ABCA3, PIK3R1, ZNF704, NARS2, SIX3, RTN1, GCH1, RRM2, ELAVL2, SOX11, NUF2, FKBP1B, RBP1, INSM2, GGH, ESRRG, HES6, SATB1, MYBL2, MRPL48, RPS6KA2, SCG3, DACH1, SCG2, CRMP1, GLCCI1, TMEM108, SCN3A, CENPU, DPYSL2, ATCAY, ANP32A, ATP6V0E2, CDCA5, NSG1, TMEM97, PRC1, QDPR, PBK, ACOT7, RNF150, DLK1, SNAP25, MARCHF11, L1CAM, MANEAL, IGSF3, FAM169A, RUFY3, EML4, NCAM1, CACNA1B, GAP43, RIMBP2, RBBP8, IRS2, SYT1, GLRX, PLPPR5, C14orf132, RUNDC3A, KIDINS220, HK2, MAP2, DNAJC9, RNF157, SLIT3, FIGNL1, DPYSL3, TENM4, GPR22, TMEM178B, KIF15, RUNDC3B, MYO5A, STRA6, IGFBPL1, TMOD2, LIN28B, CADM1, ENDOG, DKK1, UBE2T, SYT4, NEFL, CCND1, DUSP4, CCP110, ZNF536, CRH, STMN2, MYRIP, NUSAP1, DBH, RIMS3, MAPT, CAMSAP1, AGTPBP1, KLHL23, REC8, TUBB2B, RFC4, NANOS1, CACNA2D2, NSG2, TUBB2A, TIAM1, PRPH, MAP1B, H1-10, SHD, DDC, FAM163A, CHRNA3, CEP15, PKIA, TFAP2B, ATL1, PPM1E, ST3GAL6, TUB, ADGRB3, GRK3, RANBP1, FOXM1, SINHCAF, FOXO3, CERK, ASCL1, ASRGL1, FAM167A, ADAM22, ELAVL3, RTN2, KDM1A, ANK2, NALF1, NPY, PRIM1, THSD7A, NRSN1, CCDC167, BEND4, PHOX2B, TTC8, CETN3, ELAVL4, GDAP1, ACVR1B, CHGA, RALGDS, CENPV, PDK1, PRCD, AKAP1, RNFT2, PPP1R9A, ARL6IP1, CHGB, FBXO8, FAXC, KIF5C, NRCAM, ABCB1, UBE2C, NOL4, PRSS12, GLDC, LYN, MTCL1, KLF7, GATA2, HMGA1, KLF13, BIRC5, UCP2, CYGB, GNG4, TUBB3, ALK, NAPB, GABRB3, KLHL13, PEG3, ISL1, KNSTRN, CEP44, JPT1, BMPR1B, CLASP2, CRACD, NBEA, TSPAN7, FKBP4, LSM4, MSI2, PHOX2A, CLGN, MMD, RET, CDKN3, GATA3, DPYSL5, BEX1, ENO2, HAND1, INO80C, SYNPO2, MCM6, FEV, INA, PARP6, MCM2, PHF21B, SLC10A4, TMTC4, DDX39A, FABP6, CXADR, MYEF2, TSPAN13, MCM7, EYA1, NCS1, KIF21A, NET1, NNAT, DTD1, NELL2, GDI1, PNMA2, PHYHIPL, MAGI3, EML6, CKB, TMOD1
Column: 41467_2019_9470_MOESM3_ESM.xlsx-Supplementary_Data_1-Unnamed_4
Caption: confirmed that NOTCH3-IC induced a MES marker profile and a migratory phenotype (Supplementary Fig. **1**)  Supplementary Data 1

Genes (57): RORC, TBX4, E2F6, FOSL2, SP2, ERG, MEF2C, NKX2-3, JUND, TBX15, MEF2B, TEAD3, JDP2, OTX1, VDR, HES7, HEY1, KLF16, MEF2D, FOSL1, KLF5, TBX1, STAT1, RELB, FOS, REL, ETV6, NR4A1, TEAD2, TEAD1, RELA, ETV2, TWIST1, MGA, RUNX1, NFIC, E2F4, TEAD4, NR1H4, HES5, ETS1, RBPJ, RHOXF1, PITX3, NKX2-8, SPIB, DBP, NR2F1, NR2F2, ZNF384, PAX5, SP1, BHLHE40, JUNB, MEF2A, TFDP1, HEY2
Column: 41467_2019_9470_MOESM4_ESM.xlsx-Supplementary_Data_2-Unnamed_1
Caption: The SH-SY5Y cell line emanated from the SK-N-SH neuroblastoma cell line, from which the SH-EP**2**  Supplementary Data 2

Genes (90): VDR, HEY2, HES5, ETV5, TWIST1, RELB, GRHL2, RELA, MEF2C, TFAP2A, RUNX1, BACH2, TFE3, FOSL2, STAT1, TFDP1, MEF2A, ZNF384, KLF5, FOSL1, NKX2-8, E2F4, RORB, MEF2B, RBPJ, TBX4, MEF2D, JUND, SP3, SPIB, SP2, JDP2, HEY1, NR4A2, NFE2, PITX3, RORC, NFIC, TBX1, GSC, PRDM1, KLF16, ELF5, HES7, GSC2, SP8, ELK4, RORA, E2F6, FOXC2, NR2F1, BHLHE40, HIF1A, ZBTB7A, TFCP2, BHLHE41, TFEB, TBX15, FOS, STAT3, USF2, SP1, MZF1, MYB, USF1, NKX2-3, TEAD4, ERG, ETV2, ETV6, ETS1, ETV4, NR4A1, TFEC, MGA, NKX3-2, ZBTB7C, JUNB, TEAD2, KLF4, REL, TBX5, TEAD3, TEAD1, KLF14, NR1H4, RHOXF1, POU3F4, NR2F2, OTX1
Column: 41467_2019_9470_MOESM4_ESM.xlsx-Supplementary_Data_2-Unnamed_5
Caption: The SH-SY5Y cell line emanated from the SK-N-SH neuroblastoma cell line, from which the SH-EP**2**  Supplementary Data 2

Paper: PMC6449373
